Paper: PMC7952379
Gene lists read by software from the paper's tables and supplementary files (Rummagene). Names were converted to human gene symbols, whatever the organism studied; row order is not kept.

Column: 41419_2021_3522_MOESM7_ESM.docx-0-Supplementary_Table_7_Antibodies_used_in_Western_blots
Caption: carried out following standard protocols. The primary antibodies used were given in Supplementary Table **7**  Supplementary Table 7
Genes (8): NOTCH3, GAPDH, ABCG2, SOX2, CACNA2D1, NANOG, POU5F1, NOTCH1
